Paper: PMC6857655
Gene lists read by software from the paper's tables and supplementary files (Rummagene). Names were converted to human gene symbols, whatever the organism studied; row order is not kept.

Column: ott-12-9505.nxml--Unnamed_0
Genes (5): MMP9, OCLN, CLDN5, CCL2, TJP1
